Paper: PMC9098598
Gene lists read by software from the paper's tables and supplementary files (Rummagene). Names were converted to human gene symbols, whatever the organism studied; row order is not kept.

Column: 10637_2022_1222_MOESM1_ESM.docx-0-Genes
Caption: 106 were harvested, washed, then lysed in cell lysis buffer containing 0.5 mM EDTA, **2**  Supplementary file1 (DOCX 29 KB)
Genes (15): ARID1A, SUZ12, APC, GNA13, TP53, PTEN, TSC1, DICER1, KMT2D, NSD2, GATA3, GATA1, TSC2, RB1, ARID1B
